Gene lists read by software from the paper's tables and supplementary files (Rummagene). Names were converted to human gene symbols, whatever the organism studied; row order is not kept.

Genes (23): SERPINE1, LMO2, CSF1R, NR1D1, PLOD1, B2M, LOXL2, COL4A2, RBPMS, NPR3, NOTCH3, TIMP1, A2M, FLNA, S100A11, TSC22D3, YWHAE, TAGLN, BHLHE40, RTL8C, ARRB2, KLK6, TPBG
Column: main.nxml-Table_2-Gene_symbol

Genes (11): TGFBI, GDPD5, S100A2, SLC43A3, RAMP1, KCNN4, MPP1, TBXAS1, ZSCAN18, SERPINB5, TRIB2
Column: main.nxml-Table_3-Gene_symbol

Genes (809): NT5E, LY96, EFHD2, CAV2, STXBP2, AP2M1, SLC2A10, RUSF1, PHC2, CHD8, SLC10A3, SUPT6H, PRKCD, SZRD1, STOM, MED12, SPP1, DACT1, NR1D1, CAVIN3, FLII, ITGB4, SPARC, EHD3, PPP1R15A, LIMCH1, PLVAP, RHOB, CSF1, TRIP6, USP11, STRN4, STON1, FYN, FAP, TPST2, CSF1R, COL6A2, FKBP10, AVEN, RGCC, PJA1, ATP6V0E1, SLCO2A1, PTPA, MRPL4, TBC1D10B, GAS7, GBF1, ILK, SUPT5H, RELA, GPRC5B, SHC1, TGFB3, COL18A1, RPS3A, RIC8A, RBPMS, CCN2, TPT1, SF3B4, TMEM176B, LSR, ABHD4, SHFL, SEC14L1, RBP4, COPZ2, CFL1, PNRC1, PMP22, ZFPL1, USP4, DCHS1, POGZ, CENPB, FOSB, BCL7C, RPLP1, PLP2, AKT3, COL3A1, CD163, SIRPA, KATNIP, CAP1, OLFML2B, KDR, CREB3, PDLIM2, RGS10, MED15, PRMT2, MXRA7, PIP5K1C, SMPD1, SYDE1, RNF144A, RAB7A, HSPB1, OGDH, NXN, PLOD3, TSPYL2, SERPINH1, STC1, ANXA6, PTTG1IP, TSC22D3, ZHX2, IKBKG, MMP14, NINJ1, NR4A1, FZD1, RABAC1, ELK1, COPE, PLD3, BSG, RGS19, ALDH1A1, RBM38, PRKD2, ECM1, RGL2, BAG3, IGFBP5, YWHAE, ZNF688, ADIPOR1, DEXI, MACROD1, PLAU, S100A11, MMP2, PHC1, IGFBP4, HBP1, MGRN1, PLEKHO1, CLPTM1, OLR1, TINAGL1, MTMR14, MICU1, GPAA1, ARFIP2, RAD23A, UBAP1, HDAC6, EPHX1, AIP, ACTN4, PHLDA3, MAP7D1, ZMIZ1, COL1A2, CHPF, CSTB, APEX2, DEDD, CRYAB, HSF1, VPS28, RPS20, AMIGO2, PTGDS, PLPP3, EHD2, CBX5, NFKBIA, GABARAP, CREB3L1, ARHGEF2, NOTCH2, FTL, LEF1, HMG20B, NES, NME4, C11orf68, SFXN3, APOE, DUSP1, TIMP3, PI4KB, NABP2, GNAS, RARRES2, GNAI2, LOXL1, C1QB, ERI3, NECTIN2, SLC2A3, LDB2, LRRC32, S100A6, INF2, APOBEC3C, CST3, DNASE1L1, LHFPL6, NEDD8, TGFA, MCAM, APBB2, CD151, DND1, BGN, SUSD6, CEBPB, DEPP1, NUAK1, CYP1B1, IRF3, AHNAK2, DDR1, PIP4K2B, TEAD3, COMP, PNPLA6, VAMP5, ITGA5, BCAR3, ANGPTL2, NDN, HCK, AEBP1, SLC41A3, ENG, SERPINA3, ZNF16, RPL30, DPYSL3, BMERB1, RPS2, MPV17, G0S2, RTL8C, WASF1, SRPX, ZYX, MYO1F, MRC2, FBLN1, FRY, BSDC1, ITGAM, ARHGEF1, ALOX5AP, DDIT4, DUSP6, PPP1R13L, MLLT11, ARL2BP, GPS2, LGALS1, CNN1, SRPRA, SIRT2, A2M, RPS13, C1S, ZNF212, PCOLCE, BASP1, LAMB3, KLF2, P3H2, FKBP15, SH3BGRL3, GTPBP2, ACTN1, CD63, CAPNS1, SATB1, OLFML2A, LPCAT4, TXNIP, CCN1, AOC3, DUSP5, CTSB, CITED2, RBM42, MYH9, ATXN2, MAP1LC3B, FXYD6, RPS27, SMARCB1, TMEM132A, STXBP1, SERPINF1, OLFML3, EFNB1, ATP2B4, ATP6V0C, PLEKHM2, NOTCH3, ZNF185, SPON2, S100A10, LAT2, ARHGAP29, VKORC1, ELF4, CCNI, RHBDF2, PLAUR, FLNA, POGK, TLE5, FIS1, RCN3, IL2RG, SLC1A5, PFN1, TGFB1I1, GADD45B, TMEM176A, RRAS, RPS6KA4, CUX1, HOXB2, NAGLU, VASP, RPL7A, TERF2, SPOCK1, DCTN2, MYOF, NAPA, RGS3, GIPC1, DYNC1H1, PPP2R1A, POLD4, ADRM1, P2RX4, SPINT1, F13A1, ANXA1, BBS1, RAB5B, GSK3A, SENP3, RPL37A, ZNF423, ITGB2, PPP5C, NAGK, MBOAT7, TPM2, HUWE1, ARHGAP1, AGRN, SORBS3, DCTN1, CRTC3, OAZ2, FN1, ASPN, MYH11, CCL2, EDNRA, RPS17, PKD2, TTLL5, COL16A1, OXA1L, MXRA8, COL10A1, ATP6AP1, RPL37, GDI1, COL15A1, ARMCX2, CLTB, RAB5C, ZSCAN18, POR, CD4, BEX4, FEZ1, GJB3, FLOT1, TUBB6, FERMT2, S100A13, GJA1, AGPAT1, PRSS22, MFAP2, BRD3OS, PLEKHO2, UCHL1, TBCB, JAM3, C1QTNF3, RGS4, CRISPLD2, GPX3, SMARCD1, DES, CERS2, NRP1, ACTA2, CLIP2, PLK2, CYBA, SIAH2, ARL2, MALL, IDH3G, CIC, FOS, PEF1, COL5A2, LMCD1, ACIN1, FTSJ1, HTRA1, PLEKHB1, PEA15, POLR2A, BAZ2A, UBC, RPS18, RASSF2, IGFBP6, FTO, TACSTD2, PINK1, CYB5R3, COL4A1, SDS, BAG6, SMAD7, ERGIC3, LIF, EMP3, NNMT, MAP1B, APPL2, TYROBP, TSPYL5, FCER1G, RPS6KA2, GEM, TMEM45A, TMEM214, BHLHE41, VPS35L, ISLR, PDGFRB, MAGED2, CTSD, CCDC92, PILRA, MYO1E, MAFB, HSPB8, SERPING1, HEG1, DYSF, AQP1, CD74, TADA3, SPRY4, FBLN5, AGO3, C3AR1, ERAL1, THBS3, TAGLN, SLC25A44, AHNAK, HYAL2, MEIS2, EPHA2, YIPF2, VWF, BANF1, THBS2, C1orf54, COL5A1, H2BC21, NGRN, CPQ, FPR1, SYNE1, LAPTM5, GPC1, SERTAD3, IFNGR2, SLC39A1, SPARCL1, CNN2, TBXAS1, DNM2, TMEM140, RHOG, CXCL12, PUF60, BCKDK, ORAI3, YKT6, GPNMB, PNMA1, MRPL2, CSRP1, TPP1, C1QA, P3H1, CTDSP1, GPSM3, GRN, NR1H2, CD99, MMP11, TUBB, RPL9, RHOF, SAV1, FAM89B, YIPF3, PBXIP1, PLTP, WDR45, ERCC1, CHST15, BCL3, CABIN1, HECTD3, SIGIRR, PDGFA, ARAF, CD36, RPL41, AK1, NRBP1, DLGAP4, KXD1, STAB1, PPP1R11, INHBB, FLOT2, CYB5R1, TIMM17B, MAB21L2, RNASE1, TRADD, SCMH1, SMURF1, LOXL2, JUNB, AKR1B1, ALDH1A3, PLOD1, GET3, LAMC1, MAGEH1, GAS1, BMP4, RNF115, PKM, IL1R1, MDK, VAMP8, SH2B3, ATP6V0D1, HOPX, NPC2, TIMP1, IL32, PCBD1, KCNE4, PTPN9, GYPC, LY86, ZFAND3, THAP7, AIF1, HSPG2, MAP2K2, IGFBP3, DHRS7, PTOV1, COL6A3, SMTN, TPCN1, PRKCSH, TM4SF1, DGKA, TMEM115, RHOC, THEM6, ARF1, PRPF8, FCGR2B, CD248, MGAT1, ADAMTS1, DCTN3, TSPAN9, TMEM222, SLC16A3, CEBPD, PAK4, TMEM204, SNAI2, NREP, PHLDB1, VSIG4, KRT8, COL6A1, BATF, APBA3, H1-0, KLK6, SGCE, APOD, RNF167, AKT1, DAXX, BBLN, OS9, PCGF2, ITGA3, PLD2, UBA1, TSC2, GPX7, RNASE6, TWIST1, NID2, SPRED2, CDKN1C, TAF6, TMEM109, EEF2, SLC24A3, TSPAN4, EVL, TSKU, FMOD, LRRC41, SERPINB5, RPS15A, MACF1, F8A1, CALCOCO1, VCL, PPP6R1, MYO9B, FSTL1, RHBDF1, THY1, RO60, KAT5, OLFML1, KRT19, CD14, FABP4, COL1A1, SHARPIN, LAMA3, EPAS1, RABGAP1, ARHGDIB, DBN1, RPL32, PRCC, LMO2, TPBG, SLC38A10, ARF3, BHLHE40, B2M, BACE1, ADGRF5, DHRS3, TFE3, PPL, S1PR1, MAPKAPK2, RNF19B, SH2B2, VAT1, ZSWIM8, NID1, RAMP1, RGS2, PRR14, SART1, GRINA, FHOD1, PITRM1, SLC20A1, CDKN1A, S100A4, ATP6V1F, SEC31A, COL4A2, MSN, ZFP36, GNB2, IL4R, IL1RN, LCP1, SERPINE1, PTPN6, RTL8A, ERF, GABARAPL1, PRAF2, EML3, BCL6, CAVIN1, NXF1, DNAJB1, C5AR1, VCAN, SPTAN1, COX7A1, NUCB1, SYNPO, TRIM28, MGP, SMYD3, RING1, DPYD, FHL2, RPS6, DVL3, RPL34, AP2S1, CORO1A, TUBA1A, FAM193B, PLXND1, THEMIS2, MAPK3, ACTB, DDX24, HSPA1A, KMT2B, KDM5B, MAZ, TRPC4AP, PPP1R3C, CARM1, GNB1, LMNA, RPL39, COLEC12, PIP4K2A, AXL, CLIC4, POFUT2, TRIP10, MID1IP1, RAB31, PLEC, PIAS3, FICD, LAMB2, PHF8, TNS1, PCGF1, CNPY3, ARL4C, WWTR1, ATG14, DRAP1, IRF7, MYL9, CDC42BPB, HMGXB3, FKBP8, MFGE8, EFEMP2, ANXA2, RAB11FIP5, PLXDC1, MARCHF2, DDAH2, JUP, CAPG, PXDC1, POSTN, CDH5, ARHGDIA, DUSP3, TBC1D9B, DENND5A, PCBP4, MEA1, BCKDHA, IGFBP7, EEIG1, PLAT, PBX1, VIM, H1-10
Column: mmc1.xlsx-Munka1-Symbol

Genes (664): LMBRD1, LMO2, SH2B1, MLH3, LY96, ZMYM2, ECM1, TRIP10, PHLDA3, EVI2A, ZNF160, TRIM13, BICC1, DHRS7, CAP2, CAV2, MCFD2, SYDE1, CHRDL1, ITGAM, TSPYL4, ZEB1, LEPR, PDGFRB, ITGB5, WFS1, MAP1LC3B, SPG11, TIMP3, TERF2IP, PPP1R13L, MXRA8, S100A13, YIPF4, SCG2, HTRA1, MYOF, MOSPD1, LMCD1, TNFRSF12A, ZNF267, F8, ZNF532, HOPX, PNMA1, FLNA, TCEAL4, GSDME, COL6A2, RNF11, COL1A1, NOTCH2, C14orf132, SNN, ARMCX1, KLF2, RGS2, SNX27, SNAPC1, C1D, FGFR1, RND3, SMARCA1, OLR1, CAVIN3, TEAD3, ELF2, DDX50, LAMA5, MRC1, BGN, RNF144A, LAMC1, C1QTNF3, VAT1, C1S, SPON2, VKORC1, HYAL2, PDZD2, DUSP1, VAMP5, SLC39A1, GSN, TNS1, VAMP4, TIPARP, ACTC1, FERMT2, FXR1, AOC3, APLP2, KATNBL1, SEC22A, GNPAT, ADGRL2, DAPK3, MBNL2, CDK18, GABARAPL2, TSC22D3, VPS8, RNF146, GMPR2, MNAT1, INSIG2, GPX3, STON1, RIT1, CRYBG3, CHST15, G0S2, FRY, EGR1, CDKN1C, DDAH2, KMT5B, INHBB, ACSL4, MAP3K4, EVA1B, WWC3, FN1, LHFPL6, DOCK4, IL6ST, OLFML2B, SLC20A2, PURA, GEM, AZI2, PIM1, PELO, CLEC2B, MTARC2, ACVR1, REST, PLXND1, SEPTIN7, ISLR, CEP170, LOXL1, POSTN, MS4A4A, H2BC21, CTIF, LONRF3, TMEM47, THBS2, ZC3H11A, AGRN, BMP4, FBN1, PRELP, ATP6V1H, GRB10, THBS4, TMEM39A, THBS3, TCEAL1, ANXA7, CAPRIN2, PHF21A, SLK, JUNB, BNC2, SDC2, STX2, C5AR1, TOGARAM1, AHNAK2, DIS3, FBXL12, NAB1, SYNC, RAMP1, RO60, NPR3, FAP, TPM2, EGLN1, PDGFA, MEF2A, PLAU, PDLIM3, SRPK3, LDLR, SCAPER, CAMSAP1, NOX4, NREP, DHX38, BCL2L2, SMOX, FEZ2, ZNF292, AMIGO2, ARHGAP12, TAGLN, QTMAN, PMP22, PRNP, ATAD2B, PLN, PDE8A, CLK1, RCN3, HIVEP2, ZBTB20, PKD2, JAM3, SYNPO, ZNF12, DAPK1, SLC41A3, LOXL2, DOK5, JAM2, LPGAT1, OSTM1, ELK3, CERS2, YEATS2, ATG14, SSH3, VCL, SERTAD2, CLASP1, SECISBP2L, FSCN1, TRIB2, ECM2, RLF, SEL1L, ZNF83, EMP1, NDEL1, MFSD11, WWTR1, DNASE1L1, NOTCH3, BBX, DNAJB4, CLK4, SLC25A16, CYP1B1, THBD, MCAM, SLC38A6, PIAS1, ETV5, SUN1, HEY1, FZD1, SPHK1, AHNAK, GFPT2, ZNF322, KLHL24, NUFIP1, PIAS3, P4HA1, AKAP11, MITF, FAM131A, LGALS1, EGR3, RGCC, DPYD, CALD1, FLT1, PDGFD, BHLHE40, COL4A2, TJP1, LIF, ASF1A, ANXA6, GULP1, TPST1, DENND5A, KLC1, ERMP1, UGCG, MAB21L2, TM6SF1, TGFBR3, NR2F1, GUCY1B1, GRAMD2B, TUSC3, UXS1, NEK9, WDFY3, NUP42, TNIK, KAT6A, POGZ, PELI1, SFXN3, COL16A1, ARHGEF2, GPATCH2, MSLN, PHC1, IL1R1, CALU, SOCS5, SACS, CREB1, APOD, ACTA2, TMEM204, EDNRA, MED13L, GLS, SUMO2, NEK7, TUBB6, GTF2H5, WDR47, HOXB6, DPYSL3, NID1, PXDN, AKT3, TM4SF1, CLDND1, WDR11, HOXA5, STX7, S1PR1, KIFAP3, PTBP2, LPP, TPR, COLEC12, RCOR3, ABCA1, TNFAIP6, USP32, EFNB1, ACYP2, TXNDC15, B3GNT2, PFDN2, PDE4D, ALDH1A3, MLLT10, SPART, SPIN1, PDLIM2, EXOC5, REV1, ADIPOR1, RNF216, DCHS1, CALCRL, HSPB8, AKAP12, ZNF331, MOSPD2, FBXL7, SUCO, CSGALNACT2, SNX13, PLPP3, SPARCL1, TGFA, C1orf54, ENO2, ADGRF5, FBLN2, APBB2, COL10A1, USP24, CD36, PJA1, DACT1, CHST1, MMP14, VCAN, EFHD1, USP8, SRPX, SLC20A1, HSF2, TRIP12, SLC23A2, VPS13A, GOLGA5, BMPR2, PJA2, EHBP1, PIBF1, CLIC4, RTL8C, EXTL2, RAB33B, FAM234B, HOMER3, LTBP1, DVL3, MXRA7, IGFBP7, RABAC1, GPR137B, MAFG, SLC25A20, STRN3, PIP5K1A, ZCCHC24, MAU2, IGFBP3, NDN, NUAK1, SEPTIN8, SLC38A2, ACTN1, ANGPTL2, KAT6B, CAMSAP2, NUS1, ATOSB, KDR, PRKACA, SPRY4, EGFR, CYTH2, PTPRM, COMMD10, SEZ6L2, PERP, PLK2, HSPA1A, NET1, LTBP3, IRF6, COMP, GADD45B, KLK6, EIF4A2, PLCG2, CRYAB, F13A1, SPOCK1, RUNX1, DDIT3, FBRS, VIPAS39, CD248, KHDC4, LOX, SERPINE1, PHF20L1, RAB11FIP3, CLCF1, SMURF1, KLHL20, ABHD2, ABCC10, SLC19A2, COL5A1, ARMCX2, RPS6KA2, SGCE, DYSF, DBN1, MAP3K12, EDEM3, ASPN, ALS2CL, PLEKHO2, RAB31, FAM20B, A2M, VWF, TBP, ADIRF, CDC42BPB, DIP2C, KIDINS220, PSPC1, ZNF32, MAP4K4, TRIO, RAB11FIP5, COQ10B, MPDZ, ARHGAP5, ZNF280D, GNG12, HOXB2, UBE2H, CFH, GAS1, KLHL9, PICALM, HOXC4, CHST12, CDC37L1, CDK14, COPZ2, EDAR, NAA16, EID1, ZNF419, MAP1B, BICD2, LIG4, MAP4, TMEM45A, DMTF1, DST, ZFP36, PEA15, ZSWIM8, VGF, IDS, OXR1, INPP5F, RGS5, FBXO11, C10orf88, P3H1, COL6A3, OSBPL10, NPC2, ATP2B4, KRIT1, KCNE4, THUMPD2, LBH, MAP4K5, WNK1, ANKRD10, TULP4, AXL, ITGA5, MICU2, SAV1, OSBPL11, SYT11, SQLE, BCL6, MEIS2, ARL4C, SPSB1, COL18A1, SLC43A3, WBP4, LAMA4, OPTN, ZNF106, SSH1, CD59, PDGFC, LEF1, GPRC5B, ATF3, PLD2, IGFBP5, PRP4K, GDI1, SLC35G2, RSRC2, TPBG, LPL, BNIP2, STC1, ADSS2, EFEMP2, RGS19, VEGFA, PALMD, SLC2A3, EFNB2, CDK19, HBEGF, ANXA5, MACF1, CGRRF1, INTS3, GYPC, OGA, PALLD, VEGFC, GATM, FAM149B1, DNAJB2, OAZ2, EGR2, CLEC11A, MARK3, MLLT11, RCBTB1, HOXC6, ARHGAP29, SEC62, TASOR, DOCK1, FSTL3, SEC23A, THBS1, SULF1, PDLIM7, FBXO38, PTPN12, SHC1, ANKH, CDR2L, PIKFYVE, GABARAPL1, LHPP, CAVIN1, UBE2W, DPY19L4, PLAT, PBX3, COL5A2, NRP1, RDX, DUSP5, PPL, FKBP15, MGP, UNC5B, RBM26, FZD6, IFNGR2, ACTR1B, DNAJC13, SPP1, BRWD1, QKI, SERINC1, VSIG4, CRISPLD2, ANO1, MFGE8, NDFIP1, ZFAND3, PTK7, CCN1, TCN2, HECA, LRP1, TGFB3, ZNF638, COL4A1, BMERB1, MMRN2, LYST, MMP11, CASP8AP2, RGL2, PLA1A, FLNC, BASP1, UGGT2, DIO2, DUSP10, ATXN1, FXYD6
Column: mmc2.xlsx-Munka1-Gene_name

Genes (105): SDS, POLR2A, GPNMB, ALOX5AP, DBN1, WAS, WASF1, IL1RN, PLK2, PLAUR, QSOX1, LIMCH1, RAMP1, B2M, CLEC7A, SLC43A3, DDIT4, TMEM45A, HCLS1, RGS2, OLR1, CSF1, CRIP1, ADM, IRF7, NXN, PMP22, ANXA2, PLXND1, NT5E, SELPLG, ANXA1, SERPINB5, ITGB2, AIF1, AHNAK2, S100A13, FPR1, MDK, BATF, LAIR1, SRPX, STXBP1, PNMA1, CHST15, SLA, NNMT, CREB3L1, PKM, FCGR2B, RHOF, THEMIS2, WWTR1, UPP1, FYN, EVL, TPBG, LAT2, CD14, PILRA, C3AR1, LCP1, CD300A, CSF1R, CYP1B1, MYO1F, EMP3, VAMP5, CPVL, BAG3, NIBAN1, CD163, TCN2, TRIM29, HOXB2, TYROBP, NRP1, RAC2, C1QB, MEIS2, BHLHE41, ITGAM, TIMP1, HCK, FCER1G, DUSP5, CAV2, LAPTM5, LAMA3, DPYD, MAFB, C1QA, TUBB2A, SERPING1, TSPAN4, RNF19B, CXCR4, SPP1, VSIG4, APOE, C5AR1, FAM114A1, ARL4C, CD74, CD4
Column: mmc3.xlsx-Munka1-Genename

Genes (72): SERPINE1, CDKN1A, TUBB, CDC42BPB, MDK, TAGLN, FCER1G, TUBA1B, RHOB, COL5A1, HSPG2, LOXL2, NOTCH3, AXL, PCBD1, EIF4G1, B2M, GJB3, PLOD1, PLAT, ACTB, CCND3, CAPG, ERCC1, RAC2, PHB2, AKT1, HSF1, IGFBP4, GAPDH, JUNB, TPT1, P4HB, ITGA5, ADRM1, PLTP, MAPKAPK2, MAPK3, CARM1, ILK, PKM, MYO9B, IL2RG, KLK6, MICU1, HCK, HSPB1, OGDH, FLNA, EIF4EBP1, ENG, LMO2, SLC1A5, HDAC6, NAGLU, CSF1R, YWHAE, LGALS1, CD74, ARRB2, SERPINF1, CFL1, TPBG, COL4A2, SIRT2, C1QA, MFGE8, VASP, UBA1, VIM, CTSB, XRCC1
Column: mmc4.xlsx-Munka1-Symbol

Genes (71): LMNA, PKD2, CD36, ATXN2, COL5A1, COL6A3, CDC42BPB, VWF, SERPINH1, NR1D1, KLK6, COL4A2, CRISPLD2, IGFBP6, AKT1, IGFBP4, DUSP1, TSC22D3, SERPINE1, RHOB, HBB, HYAL2, ANXA2, CARM1, A2M, CST3, UCHL1, TAGLN, PLAUR, ACTB, HSPB1, HSPA1A, DPYSL3, TXNIP, JUND, HSPG2, ITGA5, AXL, SENP3, YWHAE, FN1, LGALS1, LAMB2, ILK, KDR, EEF2, SMTN, EPHX1, MCAM, TSC2, NOTCH3, EPHA2, FLNA, NR4A1, MMP2, MICU1, CSF1R, LIF, PKM, GEM, JUNB, PLAT, APOD, VIM, BHLHE40, S1PR1, FTO, MAZ, IFNGR2, LOXL2, NPR3
Column: mmc5.xlsx-Munka1-Symbol

Paper: PMC11066458
